Paper: PMC8372947
Gene lists read by software from the paper's tables and supplementary files (Rummagene). Names were converted to human gene symbols, whatever the organism studied; row order is not kept.

Column: pgen.1009698.s016.xlsx-rare_CNV_genes-Genesymbol
Caption: transcript (e.g. microRNA, long noncoding RNA) 1502 times (1213 unique ID’s) in groups 1–4 (**S12 Table**)  Gene content of rare CNV.This list contains all genes in rare CNVs found in the four groups. We determined if a gene was a conserved coding region using the following criteria: sequence variants: PLI≥0.85, z-score for missense variants and/or synonymous variants ≥3. Deletions or duplications: del score ≥ 1, dup score ≥ 1 and cnv score ≥ 1. Additionally, genes impacted more than once by a deletion, or a duplication were not considered a CCR. If these criteria are met, this gene is marked YES in the CCR column. We determined whether the gene is a “ENS gene” based on if the gene expression is higher in isolated “ENS cells” (with and without the addition of GDNF) compared to the expression in other intestinal cells or total intestines in mice [41,42]. These genes are marked YES in the “Mouse ENS E11-E15.5 gene” column. Filtering on CCR, “ENS gene” and CN loss results in our candidate gene list. Note that in addition to the nine genes we disrupted in zebrafish DPCR1 and ZSCAN31 are included. These genes were excluded as they do not contain a zebrafish orthologue as depicted in the second sheet “zebrafish orthologues”. Sheet 3 “count tables” contains the count values used for Fig 2.(XLSX)  Click here for additional data file
Genes (753): A2M ABCC1 ABCC4 ABCC6 ABCF1 ABHD16A ABR ACAD10 ADAMTS17 ADCY2 ADORA2A ADSS2 AFF3 AGAP4 AGAP6 AGBL4 AGXT2 AHNAK AIF1 AIFM3 AK1 AKAP14 AKAP17A AKT3 ALDH1A1 ALDH2 ALOX15 ANAPC4 ANK3 ANKFY1 ANKLE2 ANKMY1 ANKRD31 ANKRD33B ANO10 ANXA1 AP5Z1 APOM APPBP2 AQP9 ARHGAP20 ARHGAP22 ARL6 ARPC4 ARPC4-TTLL3 ARRB2 ARSB ARVCF ARX ASAH2 ASMT ASMTL ASPA ATAT1 ATMIN ATOH1 ATP2A3 ATP6V1C2 ATP6V1G2 BAG6 BBC3 BBS9 BCAS3 BCCIP BCR BFAR BMERB1 BRAT1 BRIP1 BTN1A1 BTN2A1 C10orf53 C10orf71 C16orf46 C17orf107 C1QBP C1R C1RL C1S C1orf174 C21orf140 C22orf15 C22orf39 C2CD4B C2orf80 C3orf85 C4orf46 C6orf136 C6orf15 C6orf47 C8orf34 CA4 CABIN1 CAMKK1 CAMTA2 CAPN10 CATSPERE CCDC102B CCDC116 CCDC124 CCDC144A CCDC188 CCDC7 CCDC91 CCHCR1 CD300LF CDC45 CDH10 CDH13 CDH17 CDH18 CDK5R2 CDKN2C CDSN CENPN CEP20 CEP83 CEP85L CETN1 CFTR CGNL1 CHAT CHCHD10 CHCT1 CHEK2 CHORDC1 CHRM3 CHRNE CHST12 CIDEC CIMAP1C CIMAP2 CLDN18 CLDN5 CLTCL1 CLUL1 CMC2 CMC4 CMPK2 COL3A1 COL9A3 COMT CPED1 CRISP2 CRKL CRPPA CRYBG3 CSNK2B CSPG4 CTNNA2 CTNS CTSB CTSC CTXND1 CXCL16 CYB5D2 CYP2C8 CYP2C9 CYP2R1 DAB1 DCAF5 DDR1 DDT DDTL DDX39B DEFB103A DEFB103B DEFB109B DEFB134 DEFB135 DEFB136 DEFB4A DERL2 DERL3 DES DFFB DGCR2 DGCR6 DGCR6L DGCR8 DGKI DHX16 DHX32 DHX33 DLG2 DMGDH DMTF1 DNAH12 DNAH5 DOCK2 DPP6 DRGX DRICH1 DUSP28 DYNLL2 EDA EDRF1 ELAPOR2 EMC6 ENO3 EPHB2 ERCC6 ESS2 ETFDH EVC EXD3 EXOC3L2 EYS FAF1 FAM170B FAM184B FANK1 FAT1 FBXO38 FBXW10 FDFT1 FEV FGFR3 FGGY FHIT FIZ1 FLG FLG2 FLOT1 FN1 FOXK1 FPR2 FPR3 FRMPD2 FRS3 FSTL5 FUNDC2 GABBR1 GALNT11 GALNTL5 GALR3 GCAT GEM GGT1 GGT5 GGT6 GGTLC3 GIN1 GLTPD2 GNAZ GNB1L GNG7 GNL1 GOLGA3 GP1BA GP1BB GPANK1 GPC1 GPR35 GPX5 GPX6 GRIA2 GRID2 GRIFIN GRM5 GSC2 GSG1L GSTT1 GSTT2 GSTT2B GSTT4 GTF2H4 GTPBP6 GUCA1C GUCD1 H1-0 HASPIN HEATR6 HFE HIC2 HIRA HLA-A HLA-B HLA-C HLA-E HLA-F HLA-G HOOK3 HOXB2 HOXB3 HOXB4 HTR4 IER3 IFNGR2 IGLL1 IL12RB2 IL1R1 IL1RAPL1 IL27RA IL36R IL3RA INCA1 INO80D INSL3 INTS2 IQCE ITGAE ITGB1 JAGN1 JAK3 KAZN KCNE1 KCNE2 KCNN1 KIAA0825 KIAA1217 KIF1C KIF24 KIF7 KLF12 KLHL22 KMT2C L3MBTL4 LARGE1 LETM1 LFNG LINGO2 LIPC LOC102723475 LOC102724197 LOC391322 LOC728392 LPCAT3 LPP LRRC18 LRRC74B LRRC75B LST1 LTA LTB LY6G5B LY6G5C LY6G6D LY6G6F LY6G6F-LY6G6D LYZL2 LYZL6 LZTR1 MAD1L1 MAGT1 MAN2A1 MAP3K8 MAPK1 MAPK8 MAPKAPK5 MARF1 MAS1L MBD5 MCCD1 MDC1 MED11 MED13 MED15 MEGF6 MEI4 METTL25 MICA MICB MID1 MIF MINK1 MIS12 MMD2 MMP11 MMP21 MOB3B MOG MORC1 MPV17L MRGBP MRPL40 MRPS18B MSMB MTCP1 MTPAP MTX2 MUC21 MUC22 MUCL3 MXRA5 MYBBP1A MYH11 MYH6 MYH7 MYO10 NAALAD2 NACA2 NAV3 NCBP3 NCOA4 NCR3 NDE1 NDUFA1 NDUFS1 NEK8 NEUROD2 NF1 NFKBIL1 NKAP NKAPL NLRP1 NLRP13 NLRP4 NLRP8 NOL10 NOMO1 NOX4 NOXA1 NPIPA1 NPIPA2 NPIPA3 NPIPA5 NQO2 NRG3 NRM NRXN2 NTAN1 NUDT2 NUP88 NXF1 NXPH2 OGDHL OGFR OR10C1 OR10H3 OR11A1 OR12D1 OR12D2 OR12D3 OR14J1 OR1A1 OR1A2 OR1D2 OR1D4 OR1D5 OR1E1 OR1E2 OR1G1 OR2B3 OR2H1 OR2H2 OR2J1 OR2J2 OR2J3 OR2W1 OR3A1 OR3A2 OR3A3 OR5V1 OTOGL P2RX1 P2RX5 P2RX6 P2RY8 PAM PAPOLG PARD3B PARG PARP4 PARS2 PCNT PDE3B PDE4D PDGFRA PDK1 PDXDC1 PELP1 PFN1 PGBD1 PGBD3 PI4KA PIGP PINX1 PLA2G10 PLCXD1 PLD2 PLIN1 PLN PLOD2 PNCK PNPLA4 POLA1 POLR1H POU5F1 PPID PPIL2 PPM1D PPM1F PPP1R10 PPP1R11 PPP1R18 PPP2R3B PREPL PRICKLE4 PRKAG2 PRKAG3 PRKAR1B PRLR PRODH PRPSAP2 PRR3 PRRC2A PSMB6 PSORS1C1 PSORS1C2 PTGIS PTN PTPRD PTPRG PUDP PZP QKI RAB36 RAB37 RAB38 RABEP1 RADIL RAI1 RANBP1 RAP1GAP2 RAPGEF4 RBAK RBAK-RBAKDN RCAN1 RCBTB1 RDM1 RELN RGL4 RHCE RIMBP2 RIMBP3 RLN3 RNF167 RNF170 RNF39 RNPEPL1 ROPN1L RP9 RPAIN RPL18A RPL38 RPP21 RPUSD3 RRN3 RSAD2 RSPH14 RSRP1 RTL10 RTN4R RUFY4 RXFP1 SACK1G SCAND3 SCARF2 SCIMP SCN1A SDF2L1 SDK1 SEPTIN5 SERBP1 SERPINB6 SERPIND1 SFTA2 SGMS1 SHOX SHPK SLC18A3 SLC1A1 SLC22A12 SLC25A1 SLC25A11 SLC25A13 SLC25A6 SLC29A4 SLC2A11 SLC30A10 SLC3A1 SLC43A2 SLC52A1 SLC5A10 SLC5A5 SLC6A6 SLC6A8 SLC7A4 SLC8A1 SLIT3 SMARCB1 SMIM11 SMTNL2 SNAP29 SNRPD3 SNX33 SOWAHC SPAG7 SPATA22 SPDL1 SPECC1L SPINK13 SPINK7 SPINK9 SPMIP3 SPNS2 SPNS3 SPTB ST6GALNAC6 STS SUPT3H SUSD2 SVIL SWT1 SYF2 TANGO2 TAS2R1 TAX1BP3 TBC1D22A TBX1 TBX2 TBX4 TCF19 TENM1 THAP7 THRB TIMM23 TIMM23B TLCD1 TLN2 TM4SF5 TMEM132C TMEM179B TMEM191B TMEM191C TMEM223 TMEM243 TMEM273 TMEM50B TMEM51 TMX3 TNF TNRC18 TOMM6 TOP3B TPRG1 TPRG1L TRAF4 TRANK1 TRAT1 TRIM10 TRIM15 TRIM26 TRIM27 TRIM31 TRIM39 TRIM39-RPP21 TRIM40 TRIM49 TRIM49C TRIM49D1 TRIM49D2 TRIM64 TRIM64B TRIM77 TRIO TRMT1L TRMT2A TRPV1 TRPV3 TSLP TSSK2 TTC22 TTC27 TTC3 TTLL3 TTYH2 TUBB TVP23B TXNRD2 TYR UBD UBE2G1 UBE2L3 UBTFL1 UFD1 UPB1 UROS USP17L3 USP17L8 USP18 USP32 USP49 USP6 VARS2 VCX VCX2 VCX3A VMO1 VPREB3 VSTM4 VWA8 WASHC2A WDFY4 WDR36 WIPI2 WNT10A WNT6 WRAP73 XKR9 YDJC YPEL1 ZBTB7C ZCCHC4 ZDHHC8 ZFP3 ZFP57 ZKSCAN3 ZKSCAN4 ZKSCAN8 ZMYND15 ZNF165 ZNF217 ZNF232 ZNF274 ZNF311 ZNF329 ZNF350 ZNF432 ZNF521 ZNF524 ZNF579 ZNF582 ZNF594 ZNF613 ZNF614 ZNF615 ZNF70 ZNF705B ZNF74 ZNF784 ZNF841 ZNF865 ZSCAN12 ZSCAN16 ZSCAN18 ZSCAN23 ZSCAN26 ZSCAN31 ZSCAN5A ZSCAN9 ZZEF1

Column: pgen.1009698.s016.xlsx-zebrafish_orthologues-Gene_name
Genes (740): A2M ABCC1 ABCC4 ABCC6 ABCF1 ABHD16A ABR ACAD10 ADAMTS17 ADCY2 ADORA2A AFF3 AGAP6 AGBL4 AGXT2 AHNAK AIF1 AIFM3 AK1 AKAP14 AKAP17A AKT3 ALDH1A1 ALDH2 ALOX15 ANAPC4 ANK3 ANKFY1 ANKLE2 ANKMY1 ANKRD31 ANKRD33B ANO10 ANXA1 AP5Z1 APOM APPBP2 AQP9 ARHGAP20 ARHGAP22 ARL6 ARPC4 ARPC4-TTLL3 ARRB2 ARSB ARVCF ARX ASAH2 ASMT ASMTL ASPA ATAT1 ATMIN ATOH1 ATP2A3 ATP6V1C2 ATP6V1G2 BAG6 BBC3 BBS9 BCAS3 BCCIP BCR BFAR BRAT1 BRIP1 BTN1A1 BTN2A1 C10orf53 C10orf71 C16orf46 C17orf107 C1QBP C1R C1RL C1S C1orf174 C22orf15 C22orf39 C2CD4B C2orf80 C3orf85 C4orf46 C6orf136 C6orf15 C6orf47 C8orf34 CA4 CABIN1 CAMKK1 CAMTA2 CAPN10 CATSPERE CCDC102B CCDC116 CCDC124 CCDC144A CCDC188 CCDC7 CCDC91 CCHCR1 CD300LF CDC45 CDH10 CDH13 CDH17 CDH18 CDK5R2 CDKN2C CDSN CENPN CEP83 CEP85L CETN1 CFTR CGNL1 CHAT CHCHD10 CHCT1 CHEK2 CHORDC1 CHRM3 CHRNE CHST12 CIDEC CIMAP1C CIMAP2 CLDN18 CLDN5 CLTCL1 CLUL1 CMC2 CMC4 CMPK2 COL3A1 COL9A3 COMT CPED1 CRISP2 CRKL CRYBG3 CSNK2B CSPG4 CTNNA2 CTNS CTSB CTSC CTXND1 CXCL16 CYB5D2 CYP2C8 CYP2C9 CYP2R1 DAB1 DCAF5 DDR1 DDT DDTL DDX39B DEFB103A DEFB103B DEFB109B DEFB134 DEFB135 DEFB136 DEFB4A DERL2 DERL3 DES DFFB DGCR2 DGCR6 DGCR6L DGCR8 DGKI DHX16 DHX32 DHX33 DLG2 DMGDH DMTF1 DNAH12 DNAH5 DOCK2 DPP6 DRGX DRICH1 DUSP28 DYNLL2 EDA EDRF1 EMC6 ENO3 EPHA5 EPHB2 ERCC6 ESS2 ETFDH EVC EXD3 EXOC3L2 EYS FAF1 FAM170B FAM184B FANK1 FAT1 FBXO38 FBXW10 FDFT1 FEV FGFR3 FGGY FHIT FIZ1 FLG FLG2 FLOT1 FN1 FOXK1 FPR2 FPR3 FRMPD2 FRS3 FSTL5 FUNDC2 GABBR1 GALNT11 GALNTL5 GALR3 GCAT GEM GGT1 GGT5 GGT6 GGTLC3 GIN1 GLTPD2 GNAZ GNB1L GNG7 GNL1 GOLGA3 GP1BA GP1BB GPANK1 GPC1 GPR35 GPX5 GPX6 GRIA2 GRID2 GRIFIN GRM5 GSC2 GSG1L GSTT1 GSTT2 GSTT2B GSTT4 GTF2H4 GTPBP6 GUCA1C GUCD1 HASPIN HEATR6 HFE HIC2 HIRA HLA-A HLA-B HLA-C HLA-E HLA-F HLA-G HOOK3 HOXB2 HOXB3 HOXB4 HTR4 IER3 IFNGR2 IGLL1 IL12RB2 IL1R1 IL1RAPL1 IL27RA IL36R IL3RA INCA1 INO80D INSL3 INTS2 IQCE ITGAE ITGB1 JAGN1 JAK3 KAZN KCNE1 KCNE2 KCNN1 KIAA0825 KIAA1217 KIF1C KIF24 KIF7 KLF12 KLHL22 KMT2C L3MBTL4 LARGE1 LETM1 LFNG LINGO2 LIPC LOC102723475 LOC102724197 LPCAT3 LPP LRRC18 LRRC74B LRRC75B LST1 LTA LTB LY6G5B LY6G5C LY6G6D LY6G6F LY6G6F-LY6G6D LYZL2 LYZL6 LZTR1 MAD1L1 MAGT1 MAN2A1 MAP3K8 MAPK1 MAPK8 MAPKAPK5 MARF1 MAS1L MBD5 MCCD1 MDC1 MED11 MED13 MED15 MEGF6 MEI4 METTL25 MICA MICB MID1 MIF MINK1 MIS12 MMD2 MMP11 MMP21 MOB3B MOG MORC1 MPV17L MRGBP MRPL40 MRPS18B MSMB MTCP1 MTPAP MTX2 MUC21 MUC22 MXRA5 MYBBP1A MYH11 MYH6 MYH7 MYO10 NAALAD2 NACA2 NAV3 NCBP3 NCOA4 NCR3 NDE1 NDUFA1 NDUFS1 NEK8 NEUROD2 NF1 NFKBIL1 NKAP NKAPL NLRP1 NLRP13 NLRP4 NLRP8 NOL10 NOMO1 NOX4 NOXA1 NPIPA1 NPIPA2 NPIPA3 NPIPA5 NQO2 NRG3 NRM NRXN2 NTAN1 NUDT2 NUP88 NXF1 NXPH2 OGDHL OGFR OR10C1 OR10H3 OR11A1 OR12D1 OR12D2 OR12D3 OR14J1 OR1A1 OR1A2 OR1D2 OR1D4 OR1D5 OR1E1 OR1E2 OR1G1 OR2B3 OR2H1 OR2H2 OR2J1 OR2J2 OR2J3 OR2W1 OR3A1 OR3A2 OR3A3 OR5V1 OTOGL P2RX1 P2RX5 P2RX6 P2RY8 PAM PAPOLG PARD3B PARG PARP4 PARS2 PCNT PDE3B PDE4D PDGFRA PDK1 PDXDC1 PELP1 PFN1 PGBD1 PI4KA PIGP PINX1 PLA2G10 PLCXD1 PLD2 PLIN1 PLN PLOD2 PNCK PNPLA4 POLA1 POU5F1 PPID PPIL2 PPM1D PPM1F PPP1R10 PPP1R11 PPP1R18 PPP2R3B PREPL PRICKLE4 PRKAG2 PRKAG3 PRKAR1B PRLR PRODH PRPSAP2 PRR3 PRRC2A PSMB6 PSORS1C1 PSORS1C2 PTGIS PTN PTPRD PTPRG PUDP PZP QKI RAB36 RAB37 RAB38 RABEP1 RADIL RAI1 RANBP1 RAP1GAP2 RAPGEF4 RBAK RBAK-RBAKDN RCAN1 RCBTB1 RDM1 RELN RGL4 RHCE RIMBP2 RIMBP3 RLN3 RNF167 RNF170 RNF39 RNPEPL1 ROPN1L RP9 RPAIN RPL18A RPL38 RPP21 RPUSD3 RRN3 RSAD2 RSPH14 RSRP1 RTL10 RTN4R RUFY4 RXFP1 SACK1G SCAND3 SCARF2 SCIMP SCN1A SDF2L1 SDK1 SERBP1 SERPINB6 SERPIND1 SFTA2 SGMS1 SHOX SHPK SLC18A3 SLC1A1 SLC22A12 SLC25A1 SLC25A11 SLC25A13 SLC25A6 SLC29A4 SLC2A11 SLC30A10 SLC3A1 SLC43A2 SLC52A1 SLC5A10 SLC5A5 SLC6A6 SLC6A8 SLC7A4 SLC8A1 SLIT3 SMARCB1 SMIM11 SMTNL2 SNAP29 SNRPD3 SNX33 SOWAHC SPAG7 SPATA22 SPDL1 SPECC1L SPINK13 SPINK7 SPINK9 SPMIP3 SPNS2 SPNS3 SPTB ST6GALNAC6 STS SUPT3H SUSD2 SVIL SWT1 SYF2 TANGO2 TAS2R1 TAX1BP3 TBC1D22A TBX1 TBX2 TBX4 TCF19 TENM1 THAP7 THRB TIMM23 TIMM23B TLCD1 TLN2 TM4SF5 TMEM132C TMEM179B TMEM191B TMEM191C TMEM223 TMEM243 TMEM273 TMEM50B TMEM51 TMX3 TNF TNRC18 TOMM6 TOP3B TPRG1 TPRG1L TRAF4 TRANK1 TRAT1 TRIM10 TRIM15 TRIM26 TRIM27 TRIM31 TRIM39 TRIM39-RPP21 TRIM40 TRIM49 TRIM49C TRIM49D1 TRIM49D2 TRIM64 TRIM64B TRIM77 TRIO TRMT1L TRMT2A TRPV1 TRPV3 TSLP TSSK2 TTC22 TTC27 TTC3 TTLL3 TTYH2 TUBB TVP23B TXNRD2 TYR UBD UBE2G1 UBE2L3 UBTFL1 UFD1 UPB1 UROS USP17L3 USP17L8 USP18 USP32 USP49 USP6 VARS2 VCX VCX2 VCX3A VMO1 VPREB3 VSTM4 VWA8 WASHC2A WDFY4 WDR36 WIPI2 WNT10A WNT6 WRAP73 XKR9 YDJC YPEL1 ZBTB7C ZCCHC4 ZDHHC8 ZFP3 ZFP57 ZKSCAN3 ZKSCAN4 ZKSCAN8 ZMYND15 ZNF165 ZNF217 ZNF232 ZNF274 ZNF311 ZNF329 ZNF350 ZNF432 ZNF521 ZNF524 ZNF579 ZNF582 ZNF594 ZNF613 ZNF614 ZNF615 ZNF70 ZNF705B ZNF74 ZNF784 ZNF841 ZNF865 ZSCAN12 ZSCAN16 ZSCAN18 ZSCAN23 ZSCAN26 ZSCAN31 ZSCAN5A ZSCAN9 ZZEF1

Column: pgen.1009698.s008.docx-0-ENS_gene_s
Caption: 190 in group 4 [41,42]. All rare CNVs containing “ENS genes” are depicted in **S4**  Rare CNV with “ENS genes”.(DOCX)  Click here for additional data file
Genes (16): A2M AHNAK AKT3 CTXND1 FHIT FLG FN1 LINGO2 MMD2 NOL10 SLC25A13 SLC6A6 SLC8A1 TMEM132C TMX3 ZBTB7C
